Paper: PMC12841011
Gene lists read by software from the paper's tables and supplementary files (Rummagene). Names were converted to human gene symbols, whatever the organism studied; row order is not kept.

Column: ijms-27-00651.nxml-Table_1-Gene
Genes (6): GAPDH, GFPT2, NANOG, POU5F1, RUNX2, VCAM1
